Paper: PMC12745671
Source: Rummagene, which extracts columns of genes from supplementary tables. Genes are given as human symbols even where the study used another organism, and not in the table's order.

Column: PRCA-20-e70017-s001.pdf-2-Gene
Genes (35): ADGRE5, AK4, ALDH1B1, ALDH3A1, ALDOC, ANXA1, ANXA2, ARHGEF2, CD44, CDH2, DBN1, DPYSL3, EZR, FLNA, FTH1, GPC1, HK2, ITPR2, LDHA, MANF, MAP1A, MAP1B, NNMT, NQO1, PLIN2, PLS3, PODXL, SDHA, SLC2A1, TP53I3, TPI1, TPT1, TRAP1, VCL, WLS

Column: PRCA-20-e70017-s001.pdf-3-Gene
Genes (38): ACSS2, AIF1L, ANXA5, ARL2, ATP2B1, CA2, CTNNA1, ECI2, EYA4, GALNT2, GCLM, GLDC, GNAO1, GNL3, GPD2, GRPEL1, HLA-DRA, HMGCS1, HSPB1, IQGAP1, NDUFAF2, NDUFV1, NES, OGDH, PDCD4, PEA15, PHB1, RCN2, RDH10, SDC3, SERPINH1, SNU13, TF, TFRC, TSPO, TXNDC9, UPP1, XPR1

Column: PRCA-20-e70017-s001.pdf-4-Gene
Genes (38): ACY1, ANXA11, ASMTL, BAG5, BAIAP2, CHP1, CLIC4, CTNNB1, DDAH1, DKK3, FABP5, FAM162A, FIS1, FLNC, FTL, GCAT, HDHD5, KIF21A, MACROD1, MAP4, MPI, MRPS23, MRPS28, MT-CO2, MYOF, NDUFA5, NDUFB3, NRGN, PET100, PLD3, PTPRZ1, PYCR1, SEZ6, TFAM, TPD52, TUBB3, UQCRFS1, USP11

Column: PRCA-20-e70017-s001.pdf-5-Gene
Genes (38): ADA, AGPS, AKAP12, ALB, ARL4C, CAP1, CD109, CDK6, CNN3, CSRP1, DCLK1, DDX28, DNAAF1, DPYSL2, GPD1L, HOMER3, HSP90AA1, HSPA8, IDI1, IQGAP2, ITGAV, MAPK1, ME1, MRC2, MRPL32, MSI1, NT5E, PIR, QTRT1, RAB12, S100A10, SDHB, SHMT1, SLC25A6, SNRPE, SRSF5, STEAP3, TMEM65

Column: PRCA-20-e70017-s001.pdf-6-Gene
Genes (38): BRSK2, CALU, CAPZA1, CMBL, COL6A2, CSRP2, CXADR, EDNRB, EFHD1, EIF4A1, ENO3, FABP7, GRHPR, GSN, GTPBP10, H2BC26, INF2, ITGB8, KCTD12, LAMC1, LIMA1, MVP, NOP16, NUMBL, PCCB, PLOD2, PRTFDC1, RBMX, REEP3, RP2, RRP9, S100A2, SELENOI, SNTB2, TDRKH, THEM6, TMEM205, UEVLD

Column: PRCA-20-e70017-s001.pdf-7-Gene
Genes (37): ACTN1, AHNAK2, ALDH2, ARPC1A, ATP5F1D, BAZ1B, CAPS, CD47, CLIP1, CLYBL, CTSD, DUS2, EPHB2, FKBP5, G6PD, GAA, GAS1, HSPD1, LASP1, MCM3, MCM5, MYH10, MYH9, NASP, NPC2, PLIN3, PML, PYGB, RABGGTB, RDX, SCO1, SH3KBP1, SH3PXD2B, SHMT2, SPTBN1, TLN1, YKT6

Column: PRCA-20-e70017-s001.pdf-8-Gene
Genes (38): AHNAK, AP2A1, ATP1A2, CAPN1, CAPN2, CAPNS1, CAV1, CAVIN1, CLU, COL8A1, DDX18, DDX21, DDX47, ERAP1, FANCI, ITGB4, MAP2, MCM4, MCM6, MCM7, OCIAD2, PDLIM5, PRDX5, RCC2, RFTN1, RTN4, S100B, SACS, SH3BGRL, SMC2, SOD2, SORBS2, SPARC, SSRP1, TOP1, UCHL1, UGP2, WDHD1

Column: PRCA-20-e70017-s001.pdf-9-Gene
Genes (38): ACACA, AIFM1, ANXA6, ARF6, ASAH1, ATP1B1, BCAP31, CALD1, CCT3, CEBPB, CHD4, CNP, DIMT1, DNMT1, EIF5, ESYT1, FKBP10, GEMIN5, GMPS, HSPH1, ITGB5, MAP1LC3B2, MCM2, MYO1E, NAGK, NDRG2, PBXIP1, PRXL2A, PSME1, PUS1, RETSAT, RRM1, SEC14L2, SEC22B, SMC4, SUPT16H, VRK1, WDR3

Column: PRCA-20-e70017-s001.pdf-10-Gene
Genes (38): ALDH18A1, BLMH, CCT5, CP, CRMP1, CUX2, DTX3L, EMG1, FKBP4, GART, GPM6B, GSS, HPRT1, HSP90AB1, IGFBP7, ITSN1, KAT8, KDM1A, MAT2B, MTREX, NCAPD2, NOP14, NRBP2, OPTN, PA2G4, PCNA, PNP, RGCC, RIF1, S100A11, SEPTIN11, SEPTIN9, SERPINE1, SMARCA5, SNX6, STAT3, TCP1, TPM1

Column: PRCA-20-e70017-s001.pdf-11-Gene
Genes (38): AARS1, ABCE1, ACADVL, ACTN4, AK1, ALAS1, ANKFY1, AP2M1, ARHGAP1, ASNS, ASS1, BAZ1A, CAD, CDK1, CNN2, DDX5, DUT, EEA1, EPHA3, EPHX1, EXOSC10, FEN1, GBP1, HACD3, LRPPRC, MYBBP1A, NRCAM, NXN, OAT, P4HB, PHGDH, PICALM, SND1, SYNCRIP, TBL3, UTP11, WARS1, WDR12

Column: PRCA-20-e70017-s001.pdf-12-Gene
Genes (37): ACTB, ADNP, BMS1, CAPG, CKAP4, CRIP2, DCAF1, FANCD2, GAP43, GOT1, HADH, HSPA5, ITGA7, LAMP2, MDN1, ME2, MPHOSPH10, MSH2, MSN, NOL11, OXCT1, PBK, PEPD, PLCD1, PPAT, PPIF, PWP2, RNH1, SARS1, SH3BGRL3, SLC12A4, SMC3, SRPRA, TMT1B, UBE2L6, WDR1, XPO5

Column: PRCA-20-e70017-s001.pdf-13-Gene
Genes (38): CAMK2D, CD59, DHFR, DLGAP5, DNAJA1, ENPP4, ERBIN, ESF1, FDXR, GTPBP4, HELLS, HMMR, ITM2B, KIF11, KIF15, KIF4A, KPNA2, LIG1, MAD2L1, MSH6, NCAPG, NIBAN2, PALM2AKAP2, PRIM1, PRKAR2A, PUM3, PYGL, RFC4, SMARCC1, SMC1A, SRPK1, STOM, TOP2A, TPM2, UCHL5, UHRF1, UTP20, WDR36

Column: PRCA-20-e70017-s001.pdf-14-Gene
Genes (19): ANXA4, ASF1B, CTSA, DHCR24, EHD2, GNL2, HNRNPAB, ITIH2, KIF20A, MTA2, MTSS2, NCAPH, PARP2, RB1, RRM2, STAG2, TRIP13, TYMS, XAB2
